Gene lists read by software from the paper's tables and supplementary files (Rummagene). Names were converted to human gene symbols, whatever the organism studied; row order is not kept.

Genes (33): ALCAM AREG BCAM CCL19 CCL2 CCL27 CCL8 CD28 CD38 CD4 CD47 CD81 CD8A CSF1 CXCR5 DPP4 ERBB2 FGF2 HMGB1 ICAM1 IGF1R IL12B IL15 IL1A IL2 IL20 IL3 IL31 TFRC TGFB2 TLR3 TNF VEGFA
Column: 43856_2023_283_MOESM5_ESM.xlsx-Figure2a-label
Caption: - 2nd cohort. Data for reproducing the figures is available within the supplementary data **3**  Supplementary Data 3

Genes (36): ALCAM AREG BCAM BTLA CCL19 CCL27 CCL28 CCL7 CCL8 CD276 CD28 CD4 CD47 CD81 CSF1 CTLA4 CXCR5 FGF2 HGF HMGB1 IFNG IFNL2 IGF1R IL12B IL15 IL1A IL2 IL3 IL31 INHBA LTA NCAM1 TGFB2 TLR3 TSLP VEGFA
Column: 43856_2023_283_MOESM5_ESM.xlsx-Figure2b-label
Caption: - 2nd cohort. Data for reproducing the figures is available within the supplementary data **3**  Supplementary Data 3

Genes (37): ALCAM AREG BCAM BTLA CCL19 CCL2 CCL27 CCL3 CCL7 CCL8 CD28 CD4 CD47 CD72 CSF1 CXCL9 CXCR5 FGF2 FLT3 FUT4 HMGB1 ICAM1 IFNL2 IGF1R IL15 IL1A IL2 IL22 IL2RA IL31 LIF NCAM1 OCM TFRC TGFB2 TLR3 TSLP
Column: 43856_2023_283_MOESM5_ESM.xlsx-Figure2c-label
Caption: - 2nd cohort. Data for reproducing the figures is available within the supplementary data **3**  Supplementary Data 3

Genes (21): AREG BTLA CALB1 CCL3 CD47 CD81 CRP CXCR5 FGF2 FN1 IGF1 IL2 IL5 JAK2 MMP2 MMP9 MTOR MUC1 PRTN3 S100B SFRP5
Column: 43856_2023_283_MOESM5_ESM.xlsx-Figure4-label
Caption: - 2nd cohort. Data for reproducing the figures is available within the supplementary data **3**  Supplementary Data 3

Genes (207): ADAM8 ALCAM AREG B3GAT1 BCAM BDNF BMP2 BMP4 BMP5 BMP6 BMP7 BTLA CCL1 CCL11 CCL13 CCL14 CCL15 CCL16 CCL17 CCL18 CCL19 CCL2 CCL20 CCL21 CCL22 CCL23 CCL24 CCL25 CCL26 CCL27 CCL28 CCL3 CCL4 CCL5 CCL7 CCL8 CCR7 CD14 CD177 CD19 CD1A CD2 CD22 CD24 CD244 CD27 CD276 CD28 CD33 CD34 CD36 CD37 CD38 CD3E CD4 CD40LG CD44 CD47 CD48 CD5 CD52 CD53 CD55 CD58 CD59 CD6 CD63 CD69 CD7 CD70 CD72 CD79A CD80 CD81 CD86 CD8A CD9 CD99 CDCP1 CNTF CR1 CR2 CRLF2 CRTAM CSF1 CSF1R CSF2 CSF2RB CSF3 CSF3R CTLA4 CXCL12 CXCL5 CXCL6 CXCL8 CXCL9 CXCR5 CYTL1 DPP4 EPCAM ERBB2 FCER2 FGF2 FLT3 FLT3LG FUT4 GDF15 GDF2 GP1BA GRN GYPA HGF HLA-DPB1 HMGB1 ICAM1 ICAM3 ICOS IFNA1 IFNG IFNL1 IFNL2 IFNL3 IGF1 IGF1R IGF2R IL10 IL12B IL13 IL15 IL16 IL17A IL17B IL17C IL17F IL18 IL19 IL1A IL1B IL1R1 IL1R2 IL2 IL20 IL22 IL23A IL25 IL27 IL2RA IL2RB IL3 IL31 IL32 IL33 IL34 IL36G IL37 IL3RA IL4 IL5 IL6 IL6R IL7 IL9 INHBA JAG1 KIT LAG3 LAMP1 LAT2 LEPR LIF LTA LY75 MIF MUC1 NAMPT NCAM1 NRG1 NRP1 NTF4 OCM PDCD1 PECAM1 PLAUR PPBP PROCR PRTN3 SDC1 SELL SLC26A3 TEK TF TFRC TGFB1 TGFB2 TGFB3 TGM2 TIMP1 TLR2 TLR3 TNF TP53 TREM1 TSLP VCAM1 VEGFA VEGFC XCL1
Column: 43856_2023_283_MOESM3_ESM.xlsx-all_logFC-Protein
Caption: The 53 samples of the **1**  Supplementary Data 1

Genes (317): ADAM17 ADAM8 ADIPOQ ALB ALCAM ANGPT4 ANPEP AREG B3GAT1 BCAM BDNF BMP2 BMP4 BMP5 BMP6 BMP7 BSG BTLA C3 C5 CCL1 CCL11 CCL13 CCL14 CCL15 CCL16 CCL17 CCL18 CCL19 CCL2 CCL20 CCL21 CCL22 CCL23 CCL24 CCL25 CCL26 CCL27 CCL28 CCL3 CCL4 CCL5 CCL7 CCL8 CCR7 CD14 CD163 CD177 CD19 CD1A CD2 CD200 CD22 CD24 CD244 CD27 CD274 CD276 CD28 CD33 CD34 CD36 CD37 CD38 CD3E CD4 CD40 CD40LG CD44 CD46 CD47 CD48 CD5 CD52 CD53 CD55 CD58 CD59 CD6 CD63 CD69 CD7 CD70 CD72 CD79A CD80 CD81 CD86 CD8A CD9 CD99 CDCP1 CDH1 CDH2 CDH5 CEACAM1 CEACAM3 CEACAM5 CEACAM6 CEACAM8 CNTF CR1 CR2 CRLF2 CRTAM CSF1 CSF1R CSF2 CSF2RB CSF3 CSF3R CTLA4 CX3CL1 CXCL1 CXCL10 CXCL11 CXCL12 CXCL13 CXCL14 CXCL16 CXCL5 CXCL6 CXCL8 CXCL9 CXCR5 CYTL1 DPP4 ENG ENTPD1 EPCAM ERBB2 F3 FAS FASLG FCER2 FCGR2A FCGR2B FCGR3A FGF2 FLT1 FLT3 FLT3LG FLT4 GDF15 GDF2 GP1BA GRN GYPA GYPB HAVCR1 HAVCR2 HGF HLA-DPB1 HLA-DRA HLA-G HMGB1 ICAM1 ICAM3 ICOS IFNG IFNL1 IFNL2 IFNL3 IGF1 IGF1R IGF2R IL10 IL12A IL12B IL13 IL13RA1 IL13RA2 IL15 IL16 IL17A IL17B IL17C IL17F IL17RA IL18 IL19 IL1A IL1B IL1R1 IL1R2 IL1RN IL2 IL20 IL22 IL23A IL25 IL27 IL2RA IL2RB IL3 IL31 IL32 IL33 IL34 IL36G IL36RN IL37 IL3RA IL4 IL5 IL6 IL6R IL6ST IL7 IL9 INHBA ITGA2B ITGA4 ITGA5 ITGA6 ITGAE ITGAL ITGAM ITGAV ITGAX ITGB1 ITGB2 JAG1 KDR KIR2DL2 KIT KRT18 LAG3 LAMP1 LAT2 LEPR LIF LTA LTF LY75 MIF MME MPO MS4A1 MUC1 NAMPT NAP1L4 NCAM1 NGF NGFR NRG1 NRP1 NT5E NTF4 OSM PDCD1 PDCD1LG2 PECAM1 PF4 PI3 PLAUR PPBP PRNP PROCR PRTN3 PTGS1 PTPRC SCARB2 SDC1 SELE SELL SELP SELPLG SEMA7A SIGLEC9 SLAMF1 SLAMF8 SLC3A2 SPN SPP1 SYK TEK TFRC TGFB1 TGFB2 TGFB3 TGM2 TIMP1 TLR2 TLR3 TNF TNFRSF10D TNFRSF11A TNFRSF11B TNFRSF13B TNFRSF13C TNFRSF14 TNFRSF17 TNFRSF18 TNFRSF1A TNFRSF1B TNFRSF21 TNFRSF4 TNFRSF8 TNFRSF9 TNFSF10 TNFSF11 TNFSF12 TNFSF13 TNFSF13B TNFSF14 TNFSF18 TNFSF4 TNFSF8 TP53 TREM1 TSLP TUBB3 VCAM1 VEGFA VEGFC XCL1
Column: 43856_2023_283_MOESM3_ESM.xlsx-all_logFC-Gene
Caption: The 53 samples of the **1**  Supplementary Data 1

Genes (604): A1BG ACE ACTB ACTN1 ACY1 ADAM8 ADAM9 AFP AGR2 AGRP AHSG AKT3 ALCAM AMBP AMH ANXA1 APBA1 APC APOA1 APOB APOC1 AQP1 AREG ARL6IP5 ARTN ATM ATR ATRN AURKB AXL B3GAT1 BAX BCAM BCL2 BCL3 BCL6 BDNF BECN1 BID BLNK BMF BMP2 BMP4 BMP5 BMP6 BMP7 BRAF BRCA1 BRD4 BTC BTLA C1QA C2 C6orf58 CADM1 CALB1 CALCA CAMP CASP3 CASP8 CASP9 CCL1 CCL11 CCL13 CCL14 CCL15 CCL16 CCL17 CCL18 CCL19 CCL2 CCL20 CCL21 CCL22 CCL23 CCL24 CCL25 CCL26 CCL27 CCL28 CCL3 CCL4 CCL5 CCL7 CCL8 CCN1 CCN2 CCN3 CCN4 CCNB1 CCND2 CCR7 CD14 CD177 CD19 CD1A CD2 CD22 CD24 CD244 CD27 CD276 CD28 CD302 CD33 CD34 CD36 CD37 CD38 CD3E CD4 CD40LG CD44 CD47 CD48 CD5 CD52 CD53 CD55 CD58 CD59 CD6 CD63 CD69 CD7 CD70 CD72 CD79A CD80 CD81 CD86 CD8A CD9 CD99 CDC5L CDCP1 CDH11 CDK4 CDKN3 CEBPA CFB CFLAR CGB3 CHEK2 CLDN1 CNN2 CNTF CNTN2 COL4A5 COMP CORIN CPT1C CR1 CR2 CREB1 CRIPTO CRLF2 CRP CRTAM CSF1 CSF1R CSF2 CSF2RB CSF3 CSF3R CTLA4 CXCL12 CXCL5 CXCL6 CXCL8 CXCL9 CXCR5 CYTL1 DAND5 DAPK1 DCN DDB1 DDB2 DKK1 DKK2 DKK3 DKK4 DLK1 DLL1 DLX4 DMP1 DNMT1 DPP4 EDA EDIL3 EDN1 EDNRA EEF1G EGF EGFR EIF3B EIF3I ENPP2 EPCAM EPOR ERBB2 ERBB3 ERVMER34-1 ESM1 ESR1 ETS1 ETV6 EZH2 F13A1 FABP1 FABP2 FABP4 FABP5 FAF1 FCER2 FETUB FGF1 FGF19 FGF2 FGF21 FGF23 FGF4 FGF7 FGF9 FLT3 FLT3LG FN1 FOLR1 FOLR2 FOLR3 FOS FOXP1 FPR1 FRAT1 FRS2 FRZB FST FSTL1 FSTL3 FURIN FUT4 FUT8 GAS1 GAS6 GDF15 GDF2 GDNF GFAP GNLY GP1BA GPC3 GPM6B GPNMB GPRASP1 GPRASP2 GPX4 GRN GRP GSTM1 GSTM3 GSTM4 GSTP1 GYPA HBEGF HGF HGFAC HJV HLA-DPB1 HMGA1 HMGB1 HMGB2 HMGN2 HMMR HPRT1 HSPB1 HYAL1 ICAM1 ICAM3 ICAM5 ICOS ID2 IDS IFI27 IFI6 IFNA1 IFNG IFNL1 IFNL2 IFNL3 IGF1 IGF1R IGF2R IGFBP2 IGFBP3 IGFBP4 IGFBP5 IGFBP6 IL10 IL11 IL12A IL12B IL13 IL15 IL16 IL17A IL17B IL17C IL17F IL18 IL19 IL1A IL1B IL1R1 IL1R2 IL2 IL20 IL21 IL22 IL23A IL23R IL25 IL26 IL27 IL2RA IL2RB IL3 IL31 IL32 IL33 IL34 IL36G IL37 IL3RA IL4 IL5 IL6 IL6R IL7 IL7R IL9 ING1 INHBA INS INSL4 IRAG2 IRF2 IRF4 IRS2 ITCH ITIH1 ITIH4 ITPKB JAG1 JAK1 JAK2 JAK3 JAML JUN KIT KITLG KLK1 KLK11 KLK14 KLK3 KLKB1 KRT7 KRT8 LAG3 LAMP1 LAT2 LAYN LBP LCN2 LDLR LEP LEPR LGMN LIF LIMD1 LMNA LMNB1 LMO2 LOXL2 LRIG3 LTA LUM LY75 LYVE1 MARK4 MBL2 MBP MDM2 MED27 MEP1A MEP1B MERTK MET MIA MICA MICB MIF MLH3 MLKL MMP1 MMP10 MMP13 MMP14 MMP2 MMP3 MMP7 MMP8 MMP9 MOK MRS2 MSLN MT-CYB MTF2 MTOR MUC1 MUC16 MUC5B MX2 MYC MYD88 MYOZ3 NAMPT NBL1 NBN NCAM1 NCOR1 NEDD4 NEK2 NEK6 NFKB1 NFKBIA NGF NID1 NME1 NOS2 NRCAM NRG1 NRP1 NT5C3A NTF3 NTF4 NUCB2 OCLN OCM OLR1 ORM1 P2RX1 P2RX5 P2RY1 PABPC1 PAK1 PARK7 PARP1 PAX2 PAX5 PCNA PCSK9 PDCD1 PDCD2 PDGFA PDGFB PDGFD PECAM1 PEPC PGF PGK1 PHB1 PIGK PIM1 PIM2 PIMREG PLAT PLAUR PLK1 POSTN PPBP PPIA PRDX2 PRDX4 PRKDC PRL PROC PROCR PROK1 PRORP PROS1 PRSS3 PRTN3 PSMD4 PSPN PTEN PTF1A PTK2 PTPRC RAB3IL1 RAB5A RAG2 RB1 RETN RGMA RGMB RIPK1 ROBO3 RSPO1 RSPO3 RSPO4 RUNX3 S100A6 S100B S100P SAA1 SDC1 SDC3 SDC4 SELL SERPINA1 SERPINA10 SERPINE1 SERPINF1 SERPINF2 SFRP1 SFRP5 SFTPD SHBG SLC25A6 SLC26A3 SLC37A4 SMAD3 SOCS1 SOS2 SOST SOX9 SP1 SPHK1 SPI1 ST14 STAT1 STAT3 STAT4 STK4 TEK TF TFF1 TFF2 TFF3 TFPI TFPI2 TFRC TGFA TGFB1 TGFB2 TGFB3 TGM1 TGM2 TGM3 TGM6 THBS3 THRB TIE1 TIMP1 TIMP2 TIMP3 TIMP4 TJP2 TLR2 TLR3 TMED2 TMOD3 TNF TNPO3 TOP1 TOP2A TP53 TPM2 TREM1 TSLP TYRO3 TYRP1 UBE2C UBE2N UBE2W ULBP1 ULBP2 ULBP3 VCAM1 VDR VEGFA VEGFC VEGFD VRK1 VSIR VTCN1 VWF WFDC2 WHR1 WIF1 WIPF1 XCL1 XPNPEP1 XRCC1
Column: 43856_2023_283_MOESM4_ESM.xlsx-all_logFC-Protein
Caption: 351 different proteins by 517 antibodies (Supplementary Data 1). The 94 samples of the **2**  Supplementary Data 2

Genes (943): A1BG A2M ACAN ACE ACP5 ACTB ACTN1 ACVRL1 ACY1 ADAM12 ADAM15 ADAM17 ADAM8 ADAM9 ADAMTS1 ADAMTS13 ADAMTS5 ADCYAP1 ADIPOQ ADORA2A AFM AFP AGR2 AGRP AGT AHSG AKAP12 AKR1C1 AKT3 ALB ALCAM AMBP AMH ANG ANGPT1 ANGPT2 ANGPT4 ANGPTL3 ANGPTL4 ANGPTL6 ANPEP ANXA1 APBA1 APC APCS APOA1 APOB APOC1 APP AQP1 AR AREG ARHGEF2 ARL6IP5 ARTN ATM ATR ATRN AURKB AXL B2M B3GAT1 BAX BCAM BCHE BCL2 BCL2L2 BCL3 BCL6 BDNF BECN1 BID BLNK BMF BMP2 BMP4 BMP5 BMP6 BMP7 BRAF BRCA1 BRD4 BSG BTC BTLA C1QA C1QTNF3 C2 C3 C5 C6 C7 C8A C9 CA9 CACNA1G CAD CADM1 CALB1 CALCA CAMP CARD11 CASP3 CASP8 CASP9 CCDC50 CCL1 CCL11 CCL13 CCL14 CCL15 CCL16 CCL17 CCL18 CCL19 CCL2 CCL20 CCL21 CCL22 CCL23 CCL24 CCL25 CCL26 CCL27 CCL28 CCL3 CCL4 CCL5 CCL7 CCL8 CCN1 CCN2 CCN3 CCN4 CCNB1 CCND2 CCR7 CD14 CD163 CD177 CD19 CD1A CD2 CD200 CD22 CD24 CD244 CD27 CD274 CD276 CD28 CD302 CD33 CD34 CD36 CD37 CD38 CD3E CD4 CD40 CD40LG CD44 CD46 CD47 CD48 CD5 CD52 CD53 CD55 CD58 CD59 CD6 CD63 CD69 CD7 CD70 CD72 CD79A CD80 CD81 CD86 CD8A CD9 CD99 CDC25B CDC25C CDC34 CDC5L CDCP1 CDH1 CDH11 CDH13 CDH2 CDH3 CDH5 CDK4 CDKN1A CDKN2A CDKN3 CEACAM1 CEACAM3 CEACAM5 CEACAM6 CEACAM7 CEACAM8 CEBPA CFB CFD CFH CFI CFLAR CGN CHEK2 CHI3L1 CLDN1 CLDN3 CLU CNN2 CNTF CNTN2 COL11A1 COL18A1 COL1A1 COL2A1 COL9A1 COMP CORIN CP CR1 CR2 CREB1 CRIPTO CRLF2 CRP CRTAM CS CSF1 CSF1R CSF2 CSF2RB CSF3 CSF3R CSTA CSTB CTLA4 CTNNA1 CTNNB1 CTPS1 CTSB CTSD CTSH CTSL CTSS CUEDC2 CX3CL1 CXCL1 CXCL10 CXCL11 CXCL12 CXCL13 CXCL14 CXCL16 CXCL5 CXCL6 CXCL8 CXCL9 CXCR5 CYP1B1 CYP24A1 CYP27B1 CYP2D6 CYTL1 DAND5 DAPK1 DCN DDB1 DDB2 DENND3 DKK1 DKK2 DKK3 DKK4 DLK1 DLL1 DLX4 DMP1 DNMT1 DPF2 DPP4 ECHS1 EDA EDA2R EDIL3 EDN1 EDNRA EEF1G EGF EGFR EIF3B EIF3I ENG ENO2 ENPP2 ENTPD1 EPCAM EPOR ERBB2 ERBB3 ESM1 ESR1 ETS1 ETV6 EZH2 F10 F11 F12 F13A1 F2 F3 F5 F7 F8 F9 FABP1 FABP2 FABP3 FABP4 FABP5 FAF1 FAP FAS FASLG FCER2 FCGR2A FCGR2B FCGR3A FETUB FGA FGF1 FGF19 FGF2 FGF21 FGF23 FGF4 FGF7 FGF9 FGFBP1 FLG FLT1 FLT3 FLT3LG FLT4 FN1 FOLR1 FOLR2 FOLR3 FOS FOXP1 FPR1 FRAT1 FRS2 FRZB FST FSTL1 FSTL3 FURIN FUT8 GABRB1 GAPDH GAS1 GAS6 GC GCG GDF15 GDF2 GDNF GFAP GH1 GNLY GNPDA1 GP1BA GPC3 GPM6B GPNMB GPRASP1 GPRASP2 GPX4 GRN GRP GSN GSTM1 GSTM3 GSTM4 GSTP1 GUSB GYPA GYPB GZMB HAMP HAVCR1 HAVCR2 HBEGF HGF HGFAC HJV HLA-DMB HLA-DPB1 HLA-DRA HLA-G HMGA1 HMGB1 HMGB2 HMGN2 HMMR HP HPRT1 HPX HSPA1A HSPB1 HSPD1 HYAL1 ICAM1 ICAM3 ICAM5 ICOS ID2 IDO1 IDS IFI27 IFI6 IFITM2 IFNG IFNL1 IFNL2 IFNL3 IGF1 IGF1R IGF2R IGFBP1 IGFBP2 IGFBP3 IGFBP4 IGFBP5 IGFBP6 IGFBP7 IL10 IL11 IL12A IL12B IL13 IL13RA1 IL13RA2 IL15 IL16 IL17A IL17B IL17C IL17F IL17RA IL17RB IL18 IL18BP IL19 IL1A IL1B IL1R1 IL1R2 IL1RAP IL1RN IL2 IL20 IL21 IL22 IL22RA2 IL23A IL23R IL25 IL26 IL27 IL2RA IL2RB IL3 IL31 IL32 IL33 IL33R IL34 IL36G IL36RN IL37 IL3RA IL4 IL5 IL6 IL6R IL6ST IL7 IL7R IL9 ING1 INHBA INS INSL4 IRAG2 IRF2 IRF4 IRS2 ITCH ITGA2B ITGA4 ITGA5 ITGA6 ITGAE ITGAL ITGAM ITGAV ITGAX ITGB1 ITGB2 ITGB3 ITIH1 ITIH4 ITPKB JAG1 JAK1 JAK2 JAK3 JAML JUN KDR KIR2DL2 KIT KITLG KL KLB KLK1 KLK11 KLK14 KLK3 KLKB1 KRAS KRT14 KRT17 KRT18 KRT19 KRT7 KRT8 LAG3 LAMP1 LAMTOR1 LAT2 LAYN LBP LCN2 LDLR LEP LEPR LGALS1 LGALS3 LGALS3BP LGALS4 LGALS9 LGMN LIF LIMD1 LMNA LMNB1 LMO2 LOXL2 LRIG3 LTA LTF LUM LY75 LYVE1 MAGEA4 MAP1LC3B MAP2K4 MAPK14 MAPK3 MARK4 MBL2 MBP MDK MDM2 MED27 MEP1A MEP1B MERTK MET METRNL MIA MICA MICB MIF MKI67 MLH3 MLKL MLPH MME MMP1 MMP10 MMP13 MMP14 MMP2 MMP3 MMP7 MMP8 MMP9 MOK MPO MS4A1 MSLN MTF2 MTOR MUC1 MUC16 MUC5B MX2 MYBL1 MYBL2 MYC MYD88 MYOZ3 NAMPT NBL1 NBN NCAM1 NCOR1 NECTIN4 NEDD4 NEK2 NEK6 NFATC4 NFKB1 NFKBIA NGF NGFR NID1 NME1 NOS2 NOTCH1 NPPA NRCAM NRG1 NRP1 NT5E NTF3 NTF4 NUCB2 NUGGC OCLN OCM OLR1 ORM1 OSM P2RX1 P2RX5 P2RY1 PABPC1 PAG1 PAK1 PAPPA PARK7 PARP1 PAX2 PAX5 PCNA PCSK9 PDCD1 PDCD1LG2 PDCD2 PDGFA PDGFB PDGFD PDLIM1 PECAM1 PF4 PGC PGF PGK1 PGLYRP1 PGR PHB1 PI3 PIGK PIK3R1 PIM1 PIM2 PLAT PLAU PLAUR PLG PLK1 PLPBP POSTN POU2F1 POU2F2 POU5F1 PPBP PPIA PPP2R5D PRDX2 PRDX4 PRKCG PRKDC PRL PRNP PROC PROCR PROK1 PRORP PROS1 PRSS27 PRSS3 PRTN3 PSAP PSAT1 PSEN1 PSMA2 PSMB8 PSMD4 PSPN PTEN PTGS1 PTGS2 PTK2 PTPN1 PTPN6 PTPRC RAB5A RAD51C RAG2 RARRES2 RB1 RBP4 REN RETN RGMA RGMB RIPK1 RLN1 RLN2 RLN3 ROBO3 RPL10A RPL18 RPL29 RPL30 RPL6 RPL7 RPL8 RPS15 RPS19 RPS2 RPS5 RSPO1 RSPO3 RSPO4 RUNX3 S100A12 S100A13 S100A2 S100A6 S100A8 S100A9 S100B S100P SAA1 SCARB2 SCGB1A1 SDC1 SDC3 SDC4 SELE SELL SELP SELPLG SEMA3E SEMA7A SEPHS1 SERPINA1 SERPINA10 SERPINA4 SERPINA7 SERPINA9 SERPINB5 SERPINC1 SERPINE1 SERPINF1 SERPINF2 SERPING1 SFRP1 SFRP5 SFTPD SH3BP5 SHBG SIGLEC5 SIGLEC9 SLAMF1 SLAMF8 SLC37A4 SLC3A2 SMAD3 SMARCC1 SNCA SOCS1 SOD1 SOS2 SOST SOX9 SP1 SPARC SPARCL1 SPHK1 SPI1 SPINK1 SPINT1 SPINT2 SPN SPP1 SSR4 ST14 STAT1 STAT3 STAT4 STAT5A STK4 SYK TEK TF TFF1 TFF2 TFF3 TFPI TFPI2 TFRC TG TGFA TGFB1 TGFB2 TGFB3 TGFBI TGFBR2 TGFBR3 TGM1 TGM2 TGM3 TGM6 THBS1 THBS3 TIE1 TIMP1 TIMP2 TIMP3 TIMP4 TJP2 TLR2 TLR3 TMED2 TMOD3 TNF TNFAIP3 TNFRSF10B TNFRSF10D TNFRSF11A TNFRSF11B TNFRSF13B TNFRSF13C TNFRSF14 TNFRSF17 TNFRSF18 TNFRSF1A TNFRSF1B TNFRSF21 TNFRSF25 TNFRSF4 TNFRSF6B TNFRSF8 TNFRSF9 TNFSF10 TNFSF11 TNFSF12 TNFSF13 TNFSF13B TNFSF14 TNFSF18 TNFSF4 TNFSF8 TNPO3 TOP1 TOP2A TP53 TPM2 TPO TREM1 TREML1 TRIP13 TSLP TSPAN16 TSPAN6 TSPAN8 TUBB3 TYMP TYRO3 UBB UBE2C UBE2E1 UBE2E2 UBE2J1 UBE2L6 UBE2N UBE2W ULBP1 ULBP2 ULBP3 UMOD USP4 VCAM1 VDR VEGFA VEGFC VEGFD VIM VRK1 VSIR VTCN1 VTN VWF WFDC2 WHR1 WIF1 WIPF1 XCL1 XRCC1 YBX1 YWHAB YWHAE YWHAZ ZBTB22 ZFAND6 ZKSCAN1 ZNF658
Column: 43856_2023_283_MOESM4_ESM.xlsx-all_logFC-Gene
Caption: 351 different proteins by 517 antibodies (Supplementary Data 1). The 94 samples of the **2**  Supplementary Data 2

Genes (17): ALCAM AREG BTLA CALB1 CCL19 CCL3 CD28 CD47 CD81 CSF1 CXCR5 FGF2 FN1 IGF1R IL15 IL2 MUC1
Column: 43856_2023_Article_283.nxml--Unnamed_0
Caption: From the 14 top candidates identified within the 1st cohort, the two proteins FGF**2**  Most important identified biomarkers within at least one of both cohortslogFCcommon targetsFGF2SLAF1CD47CXCR5I13R2CD81AREGTNR16IL2BTLAimportant targets 1st cohortIL15CD166IGKCCSF1CD28IGF1ROX2GCCL19important targets 2nd cohortFINCTSP1MUC1CALB1CCL3ANGP2

Paper: PMC10089829
